Paper: PMC2579692
Source: Rummagene, which extracts columns of genes from supplementary tables. Genes are given as human symbols even where the study used another organism, and not in the table's order.

Column: 6604717a.nxml--Unnamed_1
Caption: nine probe sets identified with the virtual subarray analysis represented six differentially expressed genes (**Table 3**)  (A): Results of the GeneChip analysis. The upregulated genes (fold-change >2, P<5%) are listed in the upper part, the downregulated genes in the lower part of the table; (B): Sequence-based and structure-based protein interaction prediction showed four possible interaction partners for KLK6KLK10KLK13KLK3KLK12KLK1KLK15Predicted partnerSERPINA3SERPINC1SERPINF2SNCANo interaction partner found
Genes (10): SERPINF2, KLK1, KLK13, KLK15, SNCA, KLK3, SERPINC1, SERPINA3, KLK10, KLK12
